Paper: PMC11628401
Source: Rummagene, which extracts columns of genes from supplementary tables. Genes are given as human symbols even where the study used another organism, and not in the table's order.

Column: 41556_2024_1544_MOESM3_ESM.xlsx-Sheet1-Unnamed_0
Genes (10): TRAK2, MFN2, KIF5A, TRAK1, MFF, DCTN1, DYNC1H1, PINK1, DNM1L, ATP5F1B
